Paper: PMC4914558
Gene lists read by software from the paper's tables and supplementary files (Rummagene). Names were converted to human gene symbols, whatever the organism studied; row order is not kept.

Column: fphar-07-00160.nxml--Target
Caption: validated in preclinical or clinical settings are summarized in Table 2 (inducers/mimetics) and Table **3**  Hepcidin antagonists validated in vivoIL-6 receptorIL-6STAT3JAK2BMPsHJVtype I BMPRsALK2Vitamin D receptorestrogen-responsive promoterEGFRHepcidinFPN
Genes (7): ACVR1, EGFR, HJV, IL6, JAK2, SLC40A1, STAT3
